Source: Rummagene, which extracts columns of genes from supplementary tables. Genes are given as human symbols even where the study used another organism, and not in the table's order.

Genes (14): MYC, CRY2, NANOG, PER1, PER2, POU5F1, ADRB2, SOX2, CLOCK, NR1D1, BMAL1, CRY1, ACTB, ALCAM
Column: 12964_2024_1747_MOESM2_ESM.pdf-2-GENE

Paper: PMC11270788
